Source: Rummagene, which extracts columns of genes from supplementary tables. Genes are given as human symbols even where the study used another organism, and not in the table's order.

Genes (53): ABCC3, ADGRB2, ARHGAP33, AURKB, BTBD19, BTG2, CCN1, CCNA2, CDC25C, CDCA3, CENPA, CMBL, DTNA, EPHA10, GPR153, HABP4, HPCAL4, HSPG2, ID1, IQANK1, KANK3, KIF11, KLK6, KLK8, LMNB1, LYRM1, MASTL, MYADM, MYOM3, NADSYN1, NEK2, NOTCH3, PERP, PIMREG, PLCD3, PNRC1, RINL, RUNX2, S100A6, SAMD5, SAT1, SDSL, SGCE, SIRT5, SLC22A31, SLC67A1, SLFN5, SOX4, SUGCT, TMTC2, TPK1, TRIM6, UBE2C
Column: 41388_2024_3160_MOESM6_ESM.pdf-1-NT5E

Genes (53): ABTB3, ADAMTS14, ADIRF, AKAP19, ALDH3B1, ALOX5, BBC3, BBS1, C1RL, CD24, CDKN1A, CEACAM1, CEMIP, COL27A1, COL4A6, CPA4, CYFIP2, DNAAF4, ENPEP, FGFBP3, FXYD3, GAB2, GDF15, GNAZ, GRIN2B, GRIN2C, H2AC6, H2BC21, INKA2, ITGB4, KLK7, KRCC1, KSR2, LOXL4, MAMDC4, MEGF6, NECTIN4, PBX1, PITPNM3, PTK6, S100A4, SCG2, SLC25A42, SULF2, SULT2B1, TEX9, TM7SF2, TNFRSF10C, VWDE, WNT9A, ZNF469, ZSCAN2, ZSCAN30
Column: 41388_2024_3160_MOESM6_ESM.pdf-2-TSC22D1

Genes (28): ABCA12, ACTA2, ADAMTS7, AHNAK2, ALDH1A3, CCDC187, CCDC9B, COL17A1, DNAI3, EHF, FCGBP, FSTL4, IFIT2, IGFL2, INPP5D, KLK10, KLK5, KRT14, KRT32, LOC400499, LONRF2, MIMS2, MUC19, OLFM2, PRTFDC1, PTCHD4, SLC44A5, TP53INP1
Column: 41388_2024_3160_MOESM6_ESM.pdf-3-SYNPO

Genes (11): AXL, CCN1, CCN2, CTNNB1, DDX21, FSTL1, RPL7A, RPS24, SERPINE1, TGM2, THBS1
Column: 41388_2024_3160_MOESM7_ESM.pdf-2-primer_sequence

Paper: PMC11518987
